Source: Rummagene, which extracts columns of genes from supplementary tables. Genes are given as human symbols even where the study used another organism, and not in the table's order.

Genes (40): A1BG A2M AFM ALB APCS APOA1 APOA4 AZGP1 C3 C4A C4B C4B_2 CFB CFH CLU CP FGA FGB FGG GC HBA1 HBA2 HBB HP HPR HPX HRG IGK IGL ITIH1 ITIH2 ITIH4 KNG1 ORM1 ORM2 SERPINA1 SERPINA3 SERPINC1 TF TTR
Column: ao4c06211.nxml-Table_1-gene_symbol

Genes (34): A1BG A2M AHSG ALB APCS APOA1 APOA4 AZGP1 C3 C4A C4B C4B_2 CFH CP FGA FGB FGG GC HBB HP HPR HPX IGK IGL ITIH1 ITIH2 ITIH4 ORM1 ORM2 SERPINA1 SERPINA3 SERPINC1 TF TTR
Column: ao4c06211.nxml-Table_1-gene_symbol_1

Genes (32): A1BG A2M AHSG ALB APOA1 APOA2 APOA4 C3 C4A C4B C4B_2 CFH CLU CP FGA FGB FGG GC HBB HP HPR HPX IGK IGL IGLL5 ITIH1 ITIH2 ITIH4 KNG1 SERPINA1 TF VTN
Column: ao4c06211.nxml-Table_1-gene_symbol_2

Genes (30): A1BG A2M AHSG ALB APOA1 APOA2 APOA4 C3 C4A C4B C4B_2 CFH CP FGA FGB FGG GC HBB HP HPR HPX IGK IGL IGLL5 ITIH1 ITIH2 ITIH4 ORM1 SERPINA1 TF
Column: ao4c06211.nxml-Table_1-gene_symbol_3

Paper: PMC11947786
